Source: Rummagene, which extracts columns of genes from supplementary tables. Genes are given as human symbols even where the study used another organism, and not in the table's order.

Genes (260): ZNF721 ANGPT4 CELSR1 CD1D ATAD2 LY96 JCAD UCP1 SATB1 AKNA ITPRIP KLHDC1 NKX1-2 CCDC28B PLEKHH2 PPP1R16B SH2D3C TMEM45A RNF144A PLCH1 PON3 HIVEP2 MGAT3 B3GALT4 LSAMP RNF2 SLC5A8 CORO1C DPEP2 DDX27 HTR1A ROBO4 RNF149 RCBTB1 TBC1D16 PDZRN3 NKAPL ANKRD39 HOXA4 FOXG1 AVPR1B SPOPL ZSWIM8 NACC1 CAMKV HOXD12 LRATD2 CDHR2 LGALS3BP ABCG2 ITGA4 KRT79 N4BP3 AGBL3 ARHGAP15 TJP2 CYRIA HABP2 GPRIN3 KLF12 CMYA5 TLCD5 PARP14 EIF4G3 PTH1R SLC40A1 TRIM15 ANKRD45 ZBTB38 TPX2 NUGGC TRIM59 SGMS1 SLC25A30 BMP7 TM4SF1 DZIP3 TMEM14A ICOS NOX3 CLDN15 PFN3 ENO2 NPM2 SEMA5A C2orf69 RHOD FAM167B PTCRA CEP85L UNC5D RIMS3 GPR19 GOT2 MTRF1 H4C3 SCN9A ARMH3 VWA7 CMTM2 PAG1 CHD6 SEC22C NLRC5 HOXA5 ANKRD35 ZIC1 IL1R1 PLEKHG2 RAX DNAJC13 SOX8 ARPC1B ZNF766 TMEM210 HMGB1 CHRNA6 ATP1A4 MROH6 EXOC2 ABHD16A MYH9 MAS1L CD177 TOP2A BLVRA OR5A2 ALPL AGO4 PEAR1 GLIPR1L2 WRAP73 ARHGEF37 PRKCQ GPRC5C BCL9 SFRP1 MPHOSPH9 WFIKKN2 ESPN MICALL1 STK32C DTX1 ABHD13 PACSIN1 ASPNAT ECRG4 PTPN6 ZMIZ1 TP73 TMEM45B JSRP1 IRF6 CNN3 C1orf21 STAT5B CPQ FSD2 STK40 DCDC1 CD70 FAR1 TNK1 GALNT13 CTDSPL2 WDFY1 SUSD6 DNAH17 IFITM1 PSMD8 SHANK1 DDN HOXC13 CWC22 FAM110B LPIN2 CLEC3B KGD4 PSMC6 LRRC8C KANK2 VSTM2A LPP ZNF395 CERK HP1BP3 CD38 CD36 ZBTB2 LINGO4 NKG7 PTGDR LSM12 FAR2 DENND2B ZNF729 RAB19 CHID1 RIPOR2 WDR53 BMI1 ZNF704 LIMD2 CRHBP ZNF880 RALBP1 ADRA2C INPPL1 ANKRD34B FAM53B EGF NPL IFI44L PLD4 ISCA1 ARHGAP22 PLCB4 DPP6 PRR5L CCL26 TRPM2 MARCHF3 IFIT1B H3C6 CEP68 COL16A1 DGKD JAK3 ADCY7 SLC2A9 SPATA19 ZNF141 NDUFS4 S1PR4 ACSBG1 DDX60 NRIP1 PACSIN2 FAM43B SH2B2 MED26 ABHD18 WNK4 FGF19 TAFA2 TNF SSH3 RPP21 TNS3 EXTL3 GNB1 ZBTB9 CD72 SFMBT2 NOP53 MEAK7 CALB1 HOXB3 CCNY PANK4
Column: 10238_2023_1053_MOESM6_ESM.xlsx-DMGs_t5VSt0-UCSC_RefGene_Name
Caption: Supplementary file6 (XLSX 339 KB)

Genes (2027): H2AC21 TMIE FSCN1 PSD2 HAND1 PADI4 SVIP RHEBL1 RDX ARNT2 HNRNPCL2 NUB1 ENPP4 WDFY4 MYRIP SALL3 UGT8 TAF8 LPP SATB2 GCSAML MCM2 CDK4 DDX27 SCFD2 ANKRD6 SRBD1 PKNOX1 RBBP5 TMEM50A CRISPLD1 OTUB2 ACAT1 SP3 TIE1 ADNP2 ERGIC1 SRXN1 PCDHB1 LONRF1 SLC5A7 DNAJC5 SEMA4B CLIC6 DEFB129 OR1F1 CEP41 MAP3K10 SERP2 FAT1 CARD10 CIMIP6 NEK10 CYRIA WFDC2 ENTPD3 LETM2 LY75 IBA57 BRI3BP ZNF787 AIFM2 BCL9 DENND3 NOX3 ZNF264 GABRD HDGFL3 SEC31B TSPAN18 ALAD ATF1 PTK6 NBPF3 MTR DECR2 MRGPRX3 AMPD3 PLD2 MAP1S ZNF76 POR SLC8A1 ABCA1 PPFIBP2 RGS17 PLD4 FADS3 FMN2 LHFPL2 BEND3 DHX9 RCBTB2 DHX35 NLGN2 PIK3C2B JAKMIP2 NMNAT3 LRP6 MYT1L CHST10 NKAIN2 PRTN3 TNFRSF13B TYW2 TBCC OLIG1 RAB27B FOSL1 SGPL1 DNAH11 JAZF1 KCTD13 MYLIP DNAI3 GRPEL1 RBM4 STMN3 CTBS USP30 KIF20B ZNF816 CENPV KLHDC8B ZNF215 PATE2 SNX8 DRD5 ATL1 ANP32B MATCAP1 FAT4 ANKRD52 ATR PAFAH2 ZC2HC1A CLIC1 GJA1 C2CD2 DCBLD2 DOP1A NAA30 TBC1D30 SH3TC1 GSG1L2 TMEM221 SPATA20 ABRAXAS1 CDR2 PANX1 RAB4B GOLGA3 USP15 ASXL3 ZCCHC4 RAVER1 ST8SIA2 ADARB2 LSG1 CHD6 TSKU ADAM32 AP4E1 TMEM117 ZBTB7A TOB2 SRP19 NATD1 TEX19 COX5A GABARAP RNASET2 CLASP2 SPR SIGLEC5 PPP1R13B PSMC6 LRRC34 EFR3B NSD2 INTS1 LRRK1 LPAR5 ST8SIA1 UNC5B UBE2S ZNF491 UVSSA GPR132 PYCR3 GSG1L GPR157 RPS21 SIGLEC8 PLEKHG2 TIGD3 SLC30A1 TOM1 KCNA4 ZNF501 USP34 MAP2 RAB20 CEP72 FURIN FZD5 DYNC1I2 KCNK1 MICAL3 TNFRSF10A MYC PPP1CC NFKBIZ REXO2 FOXF1 RNF145 ASPM LPA NUP54 ETS1 CATSPERQ PTGES3 PGAM1 PODN C18orf21 KIF13B ELF1 REEP2 DEFA5 TMEM184A PIM1 TNNI1 PRKAB1 STIM1 CPNE3 VCPIP1 ANKH FYCO1 LRRC8B OXSR1 TBC1D10B CMPK2 ANXA1 TRAT1 GALNT6 RARS1 FNIP2 ARHGAP23 PIGH IL10RB USP28 RNF2 LASP1 KLHDC7B PAQR8 ATP5ME ACSL1 SLAIN1 ZHX2 MACO1 HUS1 CEP250 PTPRE LMAN2 CYP4V2 JAM2 PNN GBGT1 COXFA4 LIMS1 OR52W1 CETN3 TRPS1 LDB1 SFRP5 GOLIM4 AMBP FOXN3 COPS6 PCYT2 C1QL2 RRP36 ZFP3 PRRC2A PSKH1 RGMA HOXC4 MT1G ABHD3 NUDT15 DYNLRB2 FHIP1A TRMT11 MBOAT2 NRBF2 FUZ NAB2 COL23A1 FOXI3 EPHB6 H1-4 SLC17A2 DAD1 DNPEP ITGA2 FARP2 SESTD1 RHOD GET1 EEIG1 KIF5C ODC1 SECISBP2L DNAJC9 TSLP KLF12 TTC7B NPM3 EGR4 NR1H4 RNF220 MRPS35 ZNF114 FAM110C FZD3 ASAP1 OR6C74 OR5A2 LRRC56 SRSF4 KLF11 SBSPON USP12 LOXL2 MED4 SH2D3A RHOA MAML2 CSPG5 SFXN4 CCL4 SNED1 JAGN1 ERO1B PTPRG L3MBTL4 ARAP1 SRF RANBP9 COX7A2L ARHGEF10L FOXD3 HSPG2 PCDHB4 DENND6A MAP3K13 TSBP1 DYNLT1 SERINC2 STARD10 SSR2 GNB1 CCDC171 STAP1 CAVIN2 CDHR2 CCSER2 GPX3 KCNA6 RSPH3 LINGO4 PBX2 KSR1 CTU1 ABI3BP ABCC8 NR4A2 SATB1 SCAF11 GPC5 DPH7 CXCR2 PPP1R11 GPRIN3 CRYZL1 MPHOSPH8 BORCS6 PTPN23 SPTY2D1 SLC9B2 KCTD1 ZNF664 AMBRA1 FZR1 PPM1E ATP23 A4GALT MEX3B AMD1 MGMT CCR6 FZD2 BICRA ARIH1 GNPDA1 GUCY2D H4C12 PRR14 STK24 SAP18 TLR5 POU4F3 SSU72 MAP2K3 TOR3A SHANK1 SEMA6A S100A16 RHOG IQSEC1 PRKACA CHAF1B RAD52 CEBPD PITPNA BCL6 KIF3B GNB1L KRT7 KIAA0513 AOPEP RTN1 RPH3AL FBXL12 PTGER4 KLHL26 TRAPPC3 PIK3CA MMAA ASCL5 AFG3L2 DNAH2 LRFN3 PRRG4 RAB1B AKAP8 ALCAM RBFOX3 PREX1 KRT75 UBR3 ATP10D STAG1 INTS8 NAP1L4 CSNK1G2 NELFCD PRDM9 RYR2 RORB ZNF628 MT2A DENND2B ZNF143 HSBP1L1 ADIPOR2 PCDHB5 TAGLN2 MBL2 WSCD2 STT3A SELP EPOP SIX4 CHRNA7 HAPLN1 ABCG2 SLC2A9 NDUFB8 PRKCZ SIPA1 FBLL1 SIX2 CDK5R1 NOC3L C8orf33 HAPLN2 TXNDC11 ERN1 SCLY HOXB4 ZNF285 ARL15 OCA2 PPP1R3B PSMD14 ZC3H4 LIN28B ELAVL1 RNF144A AARS2 SRPK2 ANKRD33B PRKCH CYP46A1 CD72 POLR2C ZBTB44 EDEM1 PLEKHH1 CST6 ZNF670 PRPF18 IL7R GLIS1 COL9A3 FGF2 CLMB TNF UBTD2 EFCAB13 TMEM63B TMSB10 ERO1A PHIP CFL1 ADPRHL1 KCNG2 SNIP1 PTBP2 CLSPN PITRM1 PLS1 CSF2 ANGPT1 DOCK1 RAB40B DEF6 MRGPRD FRMD8 CHPF2 NUP153 CIART KRT32 PCDHB6 SLC68A1 GSX2 PGD THPO PARS2 C1QTNF9 RND2 TMEM263 PHTF1 DDOST CCDC15 PXDC1 CEP162 SYNGAP1 CFAP45 NICN1 PTS C5AR2 PEAK3 ULBP1 FADS6 CNTN2 IGSF9B YJEFN3 CSRNP1 MUSTN1 DNAH17 GAREM2 ADORA2A CELF6 TMEM167B SPRY2 KAZALD1 PRMT9 NPPA GNAL TMOD3 CXXC4 GPRIN2 ID3 POPDC3 NACC2 GNG7 PRKCQ DYNC2I1 ARHGEF28 PIRT KLHL22 KLF14 IL17REL SLC35F1 ARHGAP12 RFX8 TRMT10C HMGN1 ILDR2 CLSTN2 CRACDL PIM3 EVI5L NR2C2 NDST1 NCAPG2 CCDC107 APOLD1 NPHP4 SLC15A5 COL24A1 NANOS2 CBS SH3GLB2 MSGN1 TAF3 BLK RPS5 MBTD1 DCSTAMP VPS72 SYNPO CDC42EP4 PDCD1LG2 TUNAR HS3ST3B1 ZNF232 POU2AF1 SH3BP4 ZNF7 DPEP2 GPR78 PAQR7 CEP85L ZNF287 CXADR EMILIN2 C6orf47 ADH5 BRMS1L UTP11 JCHAIN FN3K C3orf38 SLC66A3 RDH14 PLA2G4D NUFIP2 RBMXL2 NRIP1 UNC13A C7orf57 SRSF6 NKX6-1 MICA TRNT1 AK3 ZNF846 ESRRG IL17RD MTG2 AQP6 SLC30A3 SPPL2A IGSF8 EMC3 KCNN1 TAMALIN OR52K1 TOP1MT RPS9 C17orf67 TOMM22 DHRS9 QPCT LAMB2 LRRC59 ELMO1 ZCCHC24 OR6C6 RANBP17 PKNOX2 FAXC SNX30 PLXNB2 RUFY3 BRINP2 ANXA5 AHCTF1 TRAIP FAM228A LGALS1 KBTBD11 TMEM229B GTF2H4 FZD7 OR52N5 ACKR3 LMO1 ZYG11A ARHGEF10 SRSF3 TPMT HOXD10 GDPD5 PPP2R3A MSL3B DDX59 RASGEF1C PARD6G TYK2 CALHM6 PPP1R15B C5orf15 WWP1 MINAR1 CNTNAP2 MEF2D HPS3 PPP1R9B MCAM HECW2 QDPR ASXL2 SPART CKAP4 WDR18 PIK3AP1 SEC63 DRD4 OPRD1 CYRIB MED13L KLHL36 DSPP WNT9B SH3BP2 RIMS3 IRAK2 CAPN1 KPTN PLCB4 HTT ARL10 OR2T1 ELOA RASL10B RIPK2 HCN4 ZNF337 TTC21B CDC42EP3 SHANK2 TNFAIP3 MYOM3 PRKAA2 RPL29 ZZZ3 TDRP SLC2A14 SPMIP4 IRF8 CMC1 VPS45 UBE2V2 NAPRT HOXA9 BOC PNPLA2 DNAJC5B ARRDC1 WDR49 EPC2 MMP11 LATS2 CCDC86 STAMBPL1 SLC6A1 NR2C2AP GNG12 CTCF PLEKHO2 VPS26C MED9 SEC24A FLI1 KCNJ4 RASD2 FAM171A1 C1QL4 MREG PLPP4 ADGRF4 FTH1 SELENOW FOXJ2 ATOH8 PNRC2 PTPN9 VPREB1 TMEM243 OTUD3 CNBD1 PDE4D CC2D2B ZCCHC2 OOEP BTG2 ERRFI1 FPR3 ZNF34 PRMT6 AUNIP ANKRD10 IMMP2L TMED4 MARCHF1 DHRS3 OR10A2 SLITRK3 CEP97 HJURP WIPF1 RALGDS CS TRIM56 INTS10 CLEC12A QSER1 HSPA1B CENPT B3GNT9 LRRN1 CALN1 JAKMIP3 ZNF134 RBM25 XKR6 ZNF517 HLA-DMB KHDC4 STX6 ZBTB34 SLMAP CARD19 AKR1B15 TBX15 PCM1 ZNF563 PEX6 DCTPP1 NNMT RAB15 HMHB1 MAPK8IP1 UQCC2 MYLK3 CDC20 TRABD LRP3 RHOT2 ADRA1B ZNF585B MRPL28 KY ARHGEF18 MTFMT LRP11 ABCA9 HEG1 REST PDE11A CD248 POGK CPLANE1 SORBS3 EXOC2 SEC14L5 UBXN2A JCAD CCDC89 TNFSF8 PDGFRB DOCK5 IMPA2 TBPL1 HDAC4 USP29 DAB1 EVC NCOA2 HEBP2 PRMT8 OR11H4 NOTCH1 DCAF5 HSPA5 GAPDHS PTN BSCL2 FARS2 CALM1 SLITRK5 RMDN1 GLTPD2 PSTPIP2 RHBDL3 PGF UVRAG ZNF318 SOX18 ASPRV1 TBX18 PLA2G2C NOD1 CERS6 OR1J4 RASAL1 CHRM4 LATS1 PTCRA PPP1R2 SMPD3 ZBTB2 PSMA6 ARHGAP15 PDX1 ZNF780B TGDS ZFP2 C3orf52 GOLGA5 CGNL1 EPB41L1 MEIS1 CFAP97 MARCHF11 CHRM3 ZSWIM4 MCOLN3 SFRP1 NPAS2 AGPAT4 TBC1D12 HOXA4 RAB32 PPP1R3G BMP3 PSME4 MGLL DPP9 EDN2 ACSF2 ISG20 EYA3 PRPF39 IGF2BP3 STK17B PPP4R2 PCMT1 ZNF710 ZNRF3 NUDT16L1 BMF COMMD1 AOX1 PAX1 ESPN RBM26 ARGLU1 MGST2 HDIP1 GATAD2B ROBO1 UGGT2 OTX1 CNOT2 TTLL4 PCBP4 DEGS2 LMBR1 CLDN9 GFRA3 TSPAN11 PHAF1 UCHL3 PLXDC1 TARS1 CD164L2 LINGO3 NFRKB ALS2CL C11orf16 SMIM11 CDCA8 CD38 EBF1 ADM DYRK1A NPAS4 PLEKHG1 ASPSCR1 PLXDC2 BCL9L FABP3 KLHL29 RPRD1A HMGN2 PTGER1 NSMCE1 ADGRG7 CA8 GPD1L TOR1AIP1 ZFP30 STK32B AARS1 PAIP2B RFTN1 LCN6 KLF7 FEM1C FAM174C SHC3 SLC19A1 WDR91 TXLNA TAAR5 GPRC5C HHIP ZNF83 AHCY ELMO3 CEMIP RNF144B MTCL3 FZD8 OSBPL6 PHLDA1 KDM4A SLC22A11 PSMD11 SGMS1 CLDN3 TOP2B FER MTG1 UBE2U SPDYC NTN4 RPRML SLK DUS1L OR10Q1 SMYD3 CEP85 CA2 ISM1 PINX1 PTP4A1 ATP6V1G1 MPV17L2 LRAT ESR1 HTRA1 DLGAP2 ATG4D FBXL14 KCTD18 SACM1L PON3 FDFT1 C1QTNF12 MACROD2 TACC1 KHDRBS3 ZNF768 DNASE2 IGLON5 CCND2 RUVBL1 KCTD11 PGM2L1 ATP6V1F HEXIM1 PSMD7 CPEB1 MGST3 A2M ANKRD31 WBP2NL PDSS2 MED1 RAI1 ELOVL4 NPB SSRP1 FBXO42 TDRD12 GPC1 CLEC4D DLX5 RBM5 SVIL NCR2 TCIRG1 ZNF358 MMP15 ANGPT4 ERCC6 MEGF11 CDAN1 SNRPD1 ZNF677 ZFYVE1 EPS8L1 SH3PXD2B PRKAR2A FBXO47 ZNF555 SIPA1L3 HNRNPL ZC3H12C UBE3A GPLD1 PRND ZBTB45 ITGAD PELI1 CDH5 NKX6-3 CRKL OR1L3 R3HDM4 ZP1 HTRA3 ZNF827 NOVA2 DUSP26 SPRED1 HAL RPRM RING1 UBE3C S100Z TCHH MAP3K14 RAB18 MARCHF3 ARC LHFPL3 EPHB1 FAH KANK1 RAB39A PTGDS CLNK ZMIZ1 HDGFL1 GRM8 LRRC14B DCUN1D3 ALX4 AGPAT3 CPAMD8 DEFB115 GALNT14 NKX2-3 TUT7 RDH8 CTHRC1 TGFBI ICE1 DDX39A ALDH1L1 MYOM2 STXBP6 SLC49A3 KRABD3 EIPR1 ERICH3 NEDD9 COPS7B POC5 KCTD17 ZNF445 VOPP1 SMAD4 PIMREG BCDIN3D AGXT2 TIMM13 XYLT2 SLC12A6 OR3A3 COMMD3 GRAMD2B PPM1F CFAP161 ATP1A1 ZAP70 PPP6R2 AFF4 HSD11B2 FGD2 STK33 RPA3 PKN1 GADD45G TXNIP ATP13A4 DPYSL5 PWP1 RAF1 PIK3CG PNMA2 MPPED2 TOX2 GMEB2 CASTOR1 MANF DNMBP RBM4B TBPL2 IFIT1 ALLC FGF14 TRIM27 PAPLN DNAH10 MPP7 PABPC1 DNAJC16 SLC7A8 ZNF446 CBLN4 AFF3 KLHL21 GLS2 GIGYF1 CYP26B1 HOXC9 EEPD1 SLC9D1 PRKCG SSH3 MTDH ANKLE2 MAFK ESYT3 CHD7 ZNF629 FSD2 TUBA8 TM4SF4 SCOC RUBCN CPQ IRS1 CERS4 TMF1 UBASH3B ZNF136 PIGV ZNF48 PSPH RASD1 UQCRC1 VTI1B GJB2 RUFY1 SAMTOR ZMAT2 CFAP144 IFITM10 IL12RB2 ATF2 PMAIP1 GYG1 ZNF862 SCGB2A2 BRICD5 MYH9 PHACTR4 SLC22A9 TRAF1 SYCP2L NLRC5 TRIM11 HSD17B12 FBXO30 LIAT1 CHDH FBXO46 CUEDC1 S100A2 SFXN1 STK25 MEIG1 CACNB3 GRN KCNC3 CORO6 RAG1 RSL1D1 TEX12 XPO7 KIR2DL1 STN1 SPTSSB MX2 RNASEK CYB5B DCTN6 SEMA5B PIP4K2A SMC3 GNB2 NUCB2 PPBP TSPAN13 ZNF835 CFAP20DC ZNF230 EML5 AHCYL1 PPIF ARL14EP TGFBR3 SLC22A4 HTR1A RPL39L EIF3G SMAP2 SV2C GATD1 KMT2D CTPS1 MOB2 ANKRD46 STMP1 ZNF251 S100B MARK1 ERC2 DUXA BCAR3 SMYD5 PRDM5 GALK1 SLC4A7 C12orf71 TRIM44 CDHR1 ZNF518A NAXD ACTN4 ABRAXAS2 ZUP1 RASGEF1B SMIM3 SFPQ TRIM62 PCGF3 TLL2 SGK1 PRLR OR7G2 BEAN1 GNA11 AK7 H3-3B DNAJB1 MICAL2 BRAF PAX4 LBH KIDINS220 RAPGEF5 UBXN10 ANKAR LY6G5C ZNF350 TNFRSF1A HYAL2 MYF6 HRC PLEKHH3 SMAD3 RFX4 MNDA FGF19 BAMBI MC3R LHX9 CRYL1 KAT2B CLBA1 DAGLA KRABD2 HOXC13 GALNT11 PYCR2 INSC RRAGC UBE2R2 C12orf75 ATAT1 OR13C3 AACS KIFC1 CAMK4 SELENOK YOD1 SNRNP27 SOCS1 ZNHIT2 ZCWPW2 ETS2 POLD3 ZER1 PIP5KL1 TEX26 HOXB2 GET4 LPIN2 GBX1 SLC27A1 CCSAP LCN8 FAM149A ZBBX DGKQ GRB10 CAT TBL1XR1 TUSC2 INSIG2 CPXM1 BOD1L1 FAM167A CYP7B1 GFUS KRCC1 DDX18 ZSCAN1 LINS1 SPSB1 TC2N ZNF799 ZNF148 RAB2A LBP ZBTB47 EMP2 NTAN1 FAM91A1 RPS19 ALDOA SMARCC1 NOSTRIN TBC1D10A VGLL3 RUNX1T1 ZNF672 VPS4A CNR2 AGO1 NRSN1 LRFN2 RTKN2 IRF9 NUBPL TMEM132D YWHAG NCAPH NUDT14 EFNA5 ALG10B CYB5R1 POLR1F N4BP3 RBM47 RAN TMA16 RBM15B CAMK1G CXXC5 GPR39 CBLN1 TMEM52 GARIN3 C1orf74 IQCF2 ZBTB38 ZNF560 SUCLG2 MATN3 NTPCR OR11A1 RAB3GAP1 COL7A1 CHMP4B SYNDIG1L S100P IRF4 PPM1L NOP58 ZNF429 CNNM4 TRIM25 AGAP2 DIS3L2 CCNE2 CPLX2 FDX1 ASCL2 GLB1L3 NQO2 OXT PCDHB8 CYP1B1 NUP205 PDLIM1 CHN2 MBLAC1 STK10 KRTAP2-4 MICALL2 DDX46 LCK PLSCR3 PLCG2 CNOT11 WDR82 ZNF296 OR9G4 FANCG H1-7 ATP13A3 MACROD1 FA2H NABP2 CCDC102A USP32 TTYH3 ZNF513 PRG2 ZBTB42 PPM1J KCNA2 CLDN23 STX11 TAF6L NKX2-6 AGA FBF1 INPP5B APEH XRCC2 DENR SASH1 FZD9 CUL1 FUBP1 ORAI1 COL16A1 PGGHG TMEM92 ARVCF HIVEP2 ESCO1 CMTM3 RNF212B SLC41A1 KCNQ1 COX16 PRR15L ZNF845 CLN6 KRTAP4-7 KATNBL1 RTTN R3HCC1L COIL YTHDF3 VDAC2 GLO1 TFAP2B WNT3A TCAF1 MACC1 DDX41 TMEM170B NIPSNAP2 ZNF180 SYTL2 SYT2 TMEM141 TNK2 DRC1 TTC12 KAT2A CYTIP SAMD14 ADCY6 ERCC4 CARD11 THRAP3 VN1R2 E2F1 SELENOV MAST3 PNPLA8 ZNF775 HOXA5 TEK TBK1 THNSL2 TOM1L1 SLC22A15 SH3RF1 CBX7 POU6F1 RNF225 CNIH4 SLC60A1 PLVAP MTARC2 CST7 CCDC152 CRACD FERMT1 MTCL1 LRRC74A CHCHD3 SWSAP1 QTMAN RALA KIAA0930 GGACT TMEM37 STX5 SLC6A3 TTBK2 PATL1 NDUFV2 IGFBP7 UBR4 KIF2C DRAXIN KIAA1217 TNR MACIR TRA2A IFITM1 RIPOR2 KLHL14 UNC13D IFIH1 YPEL4 SLC1A2 BSPRY RNF175 JAK1 ADCK2 DLL4 NOD2 AFF1 DNAAF9 PRTG RNPEPL1 ATAD2 GPRIN1 HS3ST6 NOS1 SIT1 KCNJ5 GATA5 NLRP14 SLC35E3 NAALAD2 POTEE FBLN5 NLK PCBD2 HIP1 NRSN2 CYTL1 HACD2 USP18 MGAT4C TWF2 NPY INA LOXL1 COA1 TOMM40L CBLB NHLRC4 FFAR3 NMU GDF7 POU2F3 IGDCC3 GIMAP8 ZNF658 CHP2 IL36A APCDD1 ABHD1 RAB3IL1 C15orf61 PROC PLLP ADCY2 RIF1 MPPED1 ZNF248 SPOCD1 CAVIN3 ONECUT3 IGF2R C10orf71 GOLPH3 HCFC2 KCNF1 PAXX NR1D1 CDR2L VAPB SLCO1B1 AVPI1 TRNP1 EDRF1 KLF2 TLR9 ZNF346 HID1 HBM MNMIP1 LMAN1 MPI TENT5A DMRTA2 CNOT12 FAM220A SPMIP3 CRTAP GNG13 SKI ZNF737 SPOUT1 PPP3CC SERPINB6 TAS2R40 CPNE4 POU2AF3 HCN3 SLC27A5 CYBA DNA2 SOX13 PAG1 KIF11 NR2E1 KHDC1 CAMTA1 ZIC1 RNF122 DLX2 ANKRD11 AHDC1 NEUROG1 SMIM14 DENND1C ACOT6 UTP6 ZNF366 TMEM150C HCN1 PCYOX1 CCL1 SNTB1 NCOA5 AARD FBRSL1 TIFAB ZNF28 ADAMTS9 FAIM2 TPRKB CYP2U1 LZTS2 HTR6 GLP1R SMCO4 PLA2G5 ZNF132 NRM HACD3 ZNF594 C19orf53 EGR2 LHFPL6 FH DUSP12 ANXA4 KCNJ12 ZC3HAV1L FZD1 HINT3 TRIM52 MRPL3 TMEM242 ZNF721 DHCR24 OR4D9 PRG3 RPS6KL1 PTPRD BIK PCDHB14 IFI30 CTSF CCDC83 ACTA1 CD22 GALR2 EEF2K JPH1 TCF15 C1orf216 DDA1 MTF1 TUT1 CHERP LTO1 VANGL2 TEC SNX4 HDHD2 MED17 ZNF532 PPP1R3E GAL POLR3D RUNX3 CD9 HSPB1 TMEM87B STUB1 PLEKHF2 TEKTL1 PGAP1 DPY19L1 CTSZ BRPF3 TNS3 EPHB4 JSRP1 CD19 PCYT1A RMC1 NANP RNF152 PRKRIP1 SGPP1 F2R KIF1A HDAC1 CALHM1 ZNF395 RAD21L1 CIMIP5 TASP1 ZFPM1 CCAR1 LAD1 EFCAB3 FGF12 ARPP21 OTUD1 GP9 GDF9 ZFHX3 TRIM8 ZNF347 IGFBP6 MAP1LC3B2 ARMS2 ALOX12B ARHGDIB NUP85 SLC20A1 FSTL3 ENO1 ACOT7 KLHL30 RASSF10 OSTM1 AZU1 PHOX2B TET1 SGMS2 CIMIP1 PRM3 MGAT4A CASR PER2 CSRP2 TMX4 HAPSTR1 LNX2 PCBP1 DMWD HSPA13 ATG2B ARID3A ITGAX AAAS PRICKLE2 NEK5 NID2 ST18 CEP350 ZNF480 RIMBP2 AHNAK2 CHMP4C TRIM26 SGF29 RASGEF1A KDR CHD9 PHB1 HABP2 TRIM71 SYT11 RAB8B UNC79 GNL2 ZNF813 PRDM8 RWDD2B TTC23L C10orf88 RAD18 USP31 NWD2 ERCC3 SUMO3 STOML1 EXO5 SLIT2 AIG1 RASGRF2 ADCY8 CCDC70 MOCOS ART3 VDAC1 TTLL7 NEDD4 STAT5B STC2 UHMK1 MAPK15 HYCC1 DRC5 BNIP3L GCFC2 HTR1D BGLAP MOXD1 NETO2 ARHGAP21 ACKR2 SH3TC2 CDH8 GLRX3 ZNF639 BCL7B MAPK1IP1L ECHDC2 FGF17 PRLH MAPK4 DCANP1 FAM110B AKR1E2 HOXB3 SF3B6 PSMC2 DNAH9 MANEA SLC35A3 SCT IER3 ERMN NUP214 EPB41L3 FLT3LG C3orf80 PDK2 SIX5 HSPA2 CDK2AP2 RASA3 AGT MAGEF1 MLIP ZNF385D ELP6 KDSR SAMD11 TARS3 RNF146 ZFP90 FBXO6 CD6 LILRB1 IL17RA ARL4D IL1A
Column: 10238_2023_1053_MOESM16_ESM.xlsx-PZ3_t1_vs_all_t1_b-UCSC_RefGene_Name
Caption: Supplementary file16 (XLSX 729 KB)

Genes (1289): STAT5B IL12RB2 FFAR3 BICRA NBPF3 RNF144A NPAS2 MAP3K14 SIPA1 GPR39 CD164L2 USP31 TET1 FZD8 PPP1R3E XKR6 ISG20 AGPAT4 AGT MAPK4 NATD1 LRRC8B IL17RA TMX4 SPSB1 ZNHIT2 SHC3 CGNL1 RASSF10 ARHGAP21 PRMT6 NAALAD2 PPP1CC SYT11 ACKR2 TEC TMEM87B FABP3 RNF220 PSME4 CNTN2 RORB KHDC4 PRICKLE2 KDSR PTGES3 C8orf33 MMAA GCFC2 RAB2A CFAP161 TEKTL1 ANKRD33B ZC3H4 NOSTRIN ARNT2 MRPS35 GLTPD2 STIM1 FAIM2 MGMT TBPL1 CELF6 THRAP3 DNAH10 NKX6-1 CYP7B1 STX6 SGK1 GALR2 RRP36 ERICH3 CPNE4 EPC2 ZNF347 SESTD1 IRF4 TBC1D10B ADRA1B EEF2K RUNX1T1 RRAGC ZNF429 OTX1 ADIPOR2 TAAR5 CHN2 TTYH3 KCTD18 RBFOX3 ZSCAN1 SLC27A5 DAB1 TUBA8 FERMT1 HACD3 PPFIBP2 WIPF1 PKNOX2 ZFP3 KCNC3 SLC22A9 NPY RNF212B NDUFB8 RPL39L CCNE2 CXXC5 H2AC21 B3GNT9 GLS2 DCBLD2 ZMIZ1 PPM1J NABP2 AMD1 POR PTP4A1 PLPP4 COL9A3 GNG12 MBTD1 LONRF1 KIF11 SNX30 KY FHIP1A ERCC3 FGF2 CLEC4D SATB2 TRAPPC3 FARS2 MMP15 KCTD11 DENND3 SCT ZHX2 TOMM40L ZNF787 GAREM2 ST18 PAX4 NAPRT KCNJ12 ABRAXAS1 NOC3L SIX2 RGMA DYRK1A OR52W1 COL23A1 USP28 FOXN3 LRP6 CD72 ZFP2 FOXJ2 STAG1 PCDHB14 POU4F3 GPC1 CERS4 ELF1 DCAF5 EPHB1 JCAD RANBP9 PLXNB2 ETS2 ARL14EP PLCB4 ZNF862 ZBTB47 ABHD3 OR4D9 TOM1L1 FSCN1 SV2C NR2E1 RAB15 GPRIN2 KIDINS220 PRKCQ FZD5 C1orf216 UGGT2 FMN2 PCMT1 HTRA3 PLS1 RASD2 PRMT8 PPM1L CYBA PPP3CC BOD1L1 CNOT2 POU2F3 HMGN2 SLMAP FADS3 CFL1 BCL9 SAP18 CEBPD CAVIN3 UNC5B FAH TMEM117 NEDD4 ZBTB7A PAQR8 RING1 ALDH1L1 IRAK2 RSL1D1 RDH14 EXO5 ARHGAP12 NOD1 IMMP2L CDC20 SH3PXD2B GADD45G RUBCN LHFPL2 ZNF845 MAP3K10 FAM167A LMAN1 PLEKHO2 LAD1 STAMBPL1 DCSTAMP PODN GPR78 PLEKHF2 IL1A VCPIP1 TOX2 NKX6-3 TASP1 GCSAML PCM1 CSNK1G2 NUP54 SLC6A1 FBXO46 USP12 PTN SLITRK5 FSTL3 ALAD HSPG2 AKR1E2 KIAA1217 CCDC89 ZNF285 SRPK2 CAMK4 JPH1 PRLR ZNF799 TTC21B TXLNA SMIM14 NOVA2 CBX7 NAXD TBPL2 STK25 TRAIP TARS1 AARS2 CHP2 MYH9 MED17 ZNF560 GPR157 NEK5 FLI1 GPX3 CPLX2 ABCC8 PDE4D DYNC2I1 GNG13 HCN3 VANGL2 DUSP26 DENND1C FAT1 MAFK VDAC1 ZBTB38 EDEM1 COL16A1 MARCHF1 VDAC2 DMRTA2 MPI SLC7A8 MACC1 GSG1L2 LZTS2 NELFCD FAM110B TRPS1 MED1 CLN6 NEUROG1 TTC23L BCAR3 CHD7 AHCYL1 PADI4 LRRC56 MTF1 CNR2 OSBPL6 IL17RD MARCHF3 ARHGAP15 HTR6 EPHB4 ZFHX3 ZNF148 ZNF48 TRIM44 SLC35A3 GAL EYA3 SLC6A3 NAB2 RAN CLSTN2 RAVER1 C3orf38 ST8SIA2 FADS6 CBS KIF3B SLC9D1 TMEM263 ZC3H12C PRDM5 ELAVL1 PXDC1 ALX4 NQO2 RBM47 TOP2B KIF1A HUS1 ZNF677 LAMB2 MICAL3 IMPA2 TLL2 HTT ZC2HC1A PDSS2 NWD2 KRT7 SCOC THNSL2 PLD4 TMED4 FGF14 CEP97 CAT FBLL1 SPMIP4 CPNE3 KLF12 UNC13A ZFP30 NAP1L4 DNMBP HOXD10 NOD2 RBM26 AFF4 PTPRG KLHL29 CDC42EP3 HCFC2 STAP1 EFCAB13 ZNF846 OXSR1 DENND2B GIMAP8 TYK2 H1-7 DEGS2 TGDS RNF122 ZNF366 STX11 RDX BMF MOXD1 CASR EBF1 IGSF9B WNT3A FAM110C TMA16 FEM1C MYT1L PLEKHH3 GPRIN3 KCNQ1 EFR3B AZU1 SBSPON ERRFI1 SPRED1 PRR14 ASCL2 SMPD3 MRPL3 CYP4V2 PCDHB5 AGO1 SPPL2A HOXC9 KLHL36 SEMA4B PTPN9 RIMS3 MYC WFDC2 RAI1 SMAD3 KHDC1 TMEM167B CPEB1 POU2AF1 MOCOS STK32B LY75 GJA1 LY6G5C KDM4A RPS9 SAMTOR ERGIC1 SH3BP4 CHD6 NUP205 FAM149A DECR2 HSPA1B BEND3 MYLIP NID2 MGST2 ZNF816 PIP5KL1 NUP153 C7orf57 TRABD ANGPT4 LRP11 CHMP4C PDLIM1 NMNAT3 C1orf74 ZNF248 R3HDM4 C5orf15 HJURP ARVCF RPRM CCND2 LOXL1 DLX5 NOS1 RAB39A MTARC2 SPTSSB OTUB2 TMIE PTPRE ISM1 ERCC4 TNK2 PSMD14 MACO1 ZNF358 SPRY2 SMAD4 SERPINB6 MGST3 MEX3B SEC14L5 RHEBL1 DPEP2 DDX46 KCTD1 CALHM6 HYCC1 ZCCHC4 SYNGAP1 MRGPRD PCBP4 DNAH9 NANP A4GALT PKN1 PAPLN GALNT11 MCAM DNAJC5 ACTN4 MICAL2 LRRC59 PATL1 SLIT2 SMARCC1 ZNF768 BGLAP PRKCZ AFF1 CTPS1 ANKLE2 ESR1 BCDIN3D SPATA20 NPB TYW2 PABPC1 CNBD1 PRM3 STARD10 EVI5L CEP72 LPIN2 TXNDC11 POU2AF3 S100A2 FGF12 HEG1 PANX1 TARS3 ACSF2 IL17REL RPRD1A HOXC13 VAPB MED9 PNMA2 COMMD3 MAPK8IP1 STOML1 ZNF710 GGACT PROC IGF2R DNAAF9 NSMCE1 STT3A ID3 ABRAXAS2 SWSAP1 TTBK2 ZNF385D KCNJ4 DRD5 ATOH8 BCL7B RAB3IL1 ELMO1 AVPI1 SH3BP2 FBRSL1 MATCAP1 ITGA2 FPR3 SGMS1 ASPSCR1 NRBF2 ZNF629 AHDC1 FBXO42 CAVIN2 TGFBI HSD11B2 ARHGEF10L PRPF39 GDPD5 PCDHB4 MNDA TCF15 SELENOV RAD21L1 PDX1 SASH1 LPA FGF19 HSPA5 CBLN4 RHOA ALLC TRIM56 FA2H CIART OTUD1 ZER1 DIS3L2 PIGV NPAS4 PCDHB6 UBE3C ATP6V1G1 SLC68A1 KSR1 HBM DHCR24 IL36A SPTY2D1 CLASP2 CAPN1 S100P TRIM25 ANKRD52 BRAF RBMXL2 AK3 DYNC1I2 RIPK2 CYTIP SSRP1 AIFM2 ZBBX PSD2 REEP2 IQSEC1 SRSF4 ZNF513 BRINP2 LRRK1 LHFPL3 TSLP FOXI3 MEIG1 HS3ST6 MRPL28 RFX8 AGPAT3 ESRRG RTN1 NRSN2 GOLGA3 CAMTA1 LSG1 CETN3 FAM91A1 GATA5 ABCA1 KIAA0513 TRAF1 ZNF446 ZC3HAV1L AOX1 MYF6 OR11H4 HOXA4 ATR SYCP2L KATNBL1 C2CD2 LDB1 SLK HOXB3 NRSN1 RTKN2 GFRA3 CAMK1G PNN GABRD BIK PAXX ALCAM UGT8 MEGF11 ECHDC2 ZCCHC24 MAPK15 ERN1 FDX1 TBCC PHOX2B GDF7 CTSZ GOLIM4 RYR2 OR1F1 POPDC3 SMCO4 CIMIP1 MAGEF1 RHOG SLC5A7 PIK3C2B ELOA ZNF480 MCOLN3 CHD9 EPHB6 GNL2 FGF17 RUFY3 MTFMT TRNT1 GLIS1 SRBD1 KLF11 FAM174C DEF6 ARRDC1 UBASH3B TMEM221 MARCHF11 EVC SOCS1 GET4 PRKAA2 TIGD3 NLK HMGN1 COL24A1 ARC HTR1A FBLN5 CYP1B1 CRACDL EEPD1 SFXN1 BRPF3 CBLB PLEKHH1 ZNF232 HDAC4 ZBTB44 ANKRD10 TRIM26 SNX4 TIFAB COPS6 PLXDC2 ZNF563 HLA-DMB FBF1 CLBA1 C12orf75 DUS1L SLC35E3 ZBTB2 CNNM4 NSD2 CLMB ADH5 ZNF34 BTG2 RWDD2B ARPP21 HDGFL3 ACKR3 PPBP RASA3 SOX13 KAT2B DNAH11 RASGEF1C HACD2 SOX18 TOMM22 PAG1 SALL3 CHDH MAP2 GALNT6 VTI1B IRS1 USP15 KCNA6 RPL29 BSPRY ELP6 PRTG MTG2 ATP5ME HOXA5 VGLL3 CFAP144 SNX8 PDGFRB ELOVL4 PRDM9 DOCK1 PTGER4 IBA57 AP4E1 COL7A1 VN1R2 SLC49A3 DOCK5 ZNRF3 HOXA9 DUXA PIK3CA LIAT1 HNRNPL NFKBIZ OR1L3 PTPRD KRCC1 MATN3 SRF HOXB4 PRKAR2A JAK1 LMO1 DOP1A HAL DRC5 LNX2 HDIP1 TNS3 ZNF594 CUEDC1 ZUP1 CXADR NACC2 DAGLA CEP85 CST6 RAB4B TAF8 QPCT PCGF3 MACROD2 PEAK3 PIM1 ONECUT3 MOB2 NKX2-6 HDHD2 CHRM4 AHCTF1 SH2D3A SLC1A2 SCAF11 LRAT CSRNP1 KAZALD1 TMEM150C STXBP6 LCN6 HIP1 ZNF28 ADCY8 CIMIP5 RARS1 PGD C1QL4 LBH PSMD11 SEMA5B ZNF835 ZNF518A ZNF230 CARD10 SLITRK3 TAMALIN MREG POTEE NEK10 GPRC5C MX2 ZNF532 CCDC83 NKX2-3 ZNF585B TPMT TRA2A LCK PNPLA8 TAF6L POC5 CYP46A1 SNED1 ZBTB34 PRRC2A FBXO6 CEP350 DDX41 NCOA5 NCAPG2 ARHGEF10 EPB41L1 ATAT1 CTBS TMEM141 SGMS2 TACC1 SPMIP3 CRISPLD1 LATS2 NDST1 NUBPL HEXIM1 KCNA4 GSX2 MPPED1 ALDOA TNFRSF10A LPP WDR82 LETM2 SSR2 NOTCH1 MBOAT2 ADARB2 H3-3B CTHRC1 WDR91 AARD ANKRD11 HEBP2 ZBTB42 RPH3AL SVIL UBE2V2 SLC2A14 PHLDA1 PRKCH GPC5 ART3 GOLGA5 LHX9 CLNK MT1G ZNF287 FOXD3 KCNN1 RNF2 LTO1 CHPF2 SPR GET1 SFRP5 CHMP4B CSPG5 AGXT2 SGPL1 LPAR5 TTLL4 C1QL2 ZNF517 ZNF346 RASAL1 PHB1 STK17B TMEM132D SSU72 ZNF501 PCYT1A C1QTNF9 CEP41 NTPCR ADCY6 RPS19 GYG1 IFI30 GBGT1 STK10 MGAT4C CMC1 GLRX3 ZAP70 IL10RB ERC2 IGSF8 SPOCD1 ZNF639 ELMO3 KRABD3 MICALL2 EIPR1 CRKL CA8 DAD1 MAST3 FER ZNF143 FZD2 KLF14 PON3 CD6 BORCS6 N4BP3 BEAN1 HTRA1 AIG1 CDK5R1 CMPK2 UTP6 RIMBP2 MAP2K3 FZD7 SH3GLB2 DMWD TSKU COX5A NPPA RAB32 SLAIN1 GNG7 UCHL3 PCYOX1 SNTB1 TNFAIP3 S100B CCSER2 DNAJC5B CIMIP6 CENPT SSH3 TLR9 MYRIP ZNF395 SMYD3 MPPED2 RALA NKAIN2 ATP6V1F SLC66A3 RNF175 ANKRD31 TSPAN18 PPM1E PARD6G HAPSTR1 PHAF1 TENT5A FARP2 SEMA6A ENTPD3 INA GOLPH3 TSPAN11 ZFPM1 WNT9B NR4A2 PRTN3 CDH8 CCDC107 IRF8 ANKRD6 ZNF134 HCN1 ESPN CARD11 APOLD1 PLEKHG1 SLC19A1 STN1 SECISBP2L KCNA2 NUDT14 ZNF7 PEX6 TDRP GATAD2B FUBP1 TSPAN13 LRRN1 PPP1R2 CALN1 MT2A OOEP RIPOR2 NCOA2 LINGO3 CHRM3 TLR5 ZFYVE1 DLGAP2 ANXA5 GP9 TRNP1 BCL9L JAKMIP3 RGS17 TAS2R40 TBX15 GPLD1 HPS3 KBTBD11 ZNF337 LOXL2 PYCR2 SFPQ CPLANE1 ATP13A3 KIFC1 HSPA2 DRD4 SMIM11 KLHL30 IGDCC3 SLC60A1 NOP58 POLR1F FZD3 BRI3BP KLHL21 KIF5C CYB5R1 HOXC4 CBLN1 PRRG4 NPHP4 CTSF ALS2CL ANXA4 HAPLN1 BCL6 SEC31B NUCB2 PHIP C3orf52 PRDM8 ZNF76 ARL15 ASXL3 TBX18 TBL1XR1 ARAP1 FURIN ZNF132 EMP2 FZD1 GPR132 DEFA5 CDHR2 GTF2H4 FOXF1 FYCO1 OR10Q1 C17orf67 GNAL GRM8 FZR1 MEF2D RAB27B NICN1 STC2 SLC4A7 MMP11 NLRC5 GJB2 PGAM1 ZNF180 CDCA8 KLHL22 BNIP3L ZNF658 CDHR1 CCL1 RHBDL3 TUT7 PTBP2 KLHDC7B CYRIA MACROD1 STK33 FAT4 RAB1B IER3 ZIC1 UBXN2A AK7 CUL1 GLB1L3 NPM3 EPS8L1 KIF13B CKAP4 KCNK1 TMSB10 HCN4 PRKACA WSCD2 PGAP1 ATP13A4 DDOST FOSL1 MPHOSPH8 ABHD1 GBX1 UBTD2 TMEM52 KDR ZNF445 SERP2 CSF2 PCYT2 COIL PPP1R3B NCR2 IFIH1 GLP1R RFTN1 SMAP2 RASGEF1A DLL4 HECW2 RMC1 TMEM229B FBXL12 TTC12 HDAC1 CD38 HID1 SYNDIG1L PAX1 COPS7B TOR3A CLIC6 DCTPP1 GRN NMU TNR DCANP1 PIMREG RAB20 SLC22A15 C5AR2 BMP3 PPP1R15B RFX4 ERO1A MAP3K13 CDR2L CCDC171 ANP32B KCNJ5 TRMT11 KLHL14 RHOT2 PYCR3 SAMD11 HAND1 ROBO1 ADCY2 YPEL4 ERCC6 TRIM11 SFRP1 SIPA1L3 IGFBP7 AHCY SYTL2 TMEM243 HIVEP2 OR3A3 INTS8 CDC42EP4 ACTA1 TCAF1 MINAR1 CYP2U1 C18orf21 POGK GPRIN1 SLC8A1 RPS21 PLSCR3 SYT2 GAPDHS PCDHB1 PNRC2 KRT32
Column: 10238_2023_1053_MOESM16_ESM.xlsx-PZ3_Intersect_a_b-UCSC_RefGene_Name
Caption: Supplementary file16 (XLSX 729 KB)

Paper: PMC10725404 (part 2 of 3)
